Paper: PMC10781984
Source: Rummagene, which extracts columns of genes from supplementary tables. Genes are given as human symbols even where the study used another organism, and not in the table's order.

Column: 41598_2023_50394_MOESM1_ESM.xlsx-Metadata_Laura-point
Caption: mixed model (GLMM) with binomial probability distribution and logit link is also available as **supplementary information**  Supplementary Information 1
Genes (9): ATP5PF C2 C3 C4A C5 C6 F2 F3 F5
